Gene lists read by software from the paper's tables and supplementary files (Rummagene). Names were converted to human gene symbols, whatever the organism studied; row order is not kept.

Genes (5): ACSL4, EZH2, GPX4, SLC11A2, SLC7A11
Column: 12929_2021_Article_762.nxml--Antibody
Caption: followed by detection with CCD detection system (Bio-Rad). The antibodies were listed in Table **2**  Antibodies listGPX4SLC11A2SLC7A11ACSL4EZH2H3K27me3HBxβ-Actin

Paper: PMC8495979
